Source: Rummagene, which extracts columns of genes from supplementary tables. Genes are given as human symbols even where the study used another organism, and not in the table's order.

Genes (14): PLEKHG4B, HBB, CSMD2, ITGA10, HBA2, TENM1, FOSB, ALPK2, COL10A1, NLRP2, HBA1, DGKI, PTPRD, INSC
Column: pharmaceutics-13-00510.nxml--Gene_ID; pharmaceutics-13-00510.nxml--Gene_Name
Caption: alpha-1 (HBA1) and hemoglobin subunit alpha-2 (HBA2) at week-4 (Figure 15 and Figure 16, **Table 6**)  Table of differentially expressed downregulated genes for Group 1 at week 4. The table gives an example of the first 20 most differentially expressed genes which were downregulated with EGCG compared to placebo in Group 1 at week 4. The yellow highlighted cells represent the hemoglobin genes that were downregulated with EGCGHBBHBA2NLRP2FOSBKCNQ1OT1INSCRP11-73M7.6HBA1PLEKHG4BTMEM92-AS1ITGA10COL10A1MEG3RP4-671O14.6TENM1CSMD2PTPRDALPK2DGKIRP1-79C4.4

Paper: PMC8068279
